Paper: PMC12428279
Gene lists read by software from the paper's tables and supplementary files (Rummagene). Names were converted to human gene symbols, whatever the organism studied; row order is not kept.

Column: ijms-26-08218.nxml-Table_7-Gene
Genes (51): TOX BICRAL SRPK2 ZBTB34 SYNJ2BP NUMBL NR2C1 EGLN2 DMTF1 PLPPR4 NOD1 SLC18A2 CDH5 ZNF365 BCL6B RRN3 ZBTB43 CCR5 LILRA5 EFNA5 ZDHHC21 KDM6A SRRM4 SOS1 CTNND1 SLC38A1 EIF4E2 NDFIP2 HLA-DRA MED23 NDST3 ARID4B ZNF195 ACTG1 COLEC10 LRRC8C SELENOT RRP1B CNST MAX DICER1 FMO5 CLIC4 ZFHX4 MCTP2 PPP2R3A LUZP1 ZDHHC18 DENND6A DNAJA1 DNAJB6
